Paper: PMC7907195 (part 2 of 3)
Source: Rummagene, which extracts columns of genes from supplementary tables. Genes are given as human symbols even where the study used another organism, and not in the table's order.

Column: 41598_2021_84058_MOESM7_ESM.xlsx-Kmeans-Unnamed_0
Caption: Supplementary Information 7
Genes (2317): ZFY SELENOP TRIM47 HMCN1 AFF3 SCO2 LAD1 SPP1 ISLR SMAD6 H2BC4 CFI AKR1E2 NR4A1 NKX3-2 C1QTNF2 ERBB3 CNNM2 ADAMTS9 MAPRE2 ASPN S100A4 PTGDS IL1B OLFML2B TNFSF9 CDH18 SHCBP1 ZIC1 NPPB TRAM1L1 ADAMTS13 GPC2 DYNC1I1 CCNF USP18 ADAM19 CELF2 RPS6KA1 MND1 NCAM1 SPARC SGIP1 P2RY6 SULT1B1 LIF STON1 CARD11 PCSK5 SERPINA3 KIT KLF5 VSTM2L HAAO SMC4 MOCOS MARCHF3 GABBR2 MSC PLEKHA7 IFIT3 TBC1D3I CDC45 DIRAS1 CSNK1A1L MAP10 STK33 HOXC5 OIP5 RAMACL SYT15 PODXL2 NOG GRIP1 MYLK2 MFSD2A ADAP1 SCUBE3 HJURP PRUNE2 DYNLT5 SPOCD1 GALNT12 AKAP19 EMILIN2 LTBP4 RALGPS2 DCLK3 PLD5 PCSK1 ADAM33 TIMP4 CD200 SGO1 CADPS HOXC11 SERPINB7 EPHX1 SLC27A3 ALDH1A3 TOM1L1 SERPINB2 MEIS1 BGN LUZP2 ALDH1A1 CGB8 DHCR7 PKMYT1 CCDC190 ENPP2 CPE KIFC1 CYP27C1 GDF5 DHRS3 RIMS1 GPAT2 SMIM10L2B GINS4 PAX8 FCGR2A TMEM121 GJA3 PCDH1 IRX1 LMO2 AMPH CD24 PDPN CYP3A5 KIF21B PNMA2 ADAMTSL3 TMEM158 C1R AOC3 GNAZ UPK3BL2 PDGFRA NRROS C5 MAML3 RASGRF1 SPECC1 RARRES1 SLC2A5 POC1B-GALNT4 MAGED4 HOXC8 CCDC144A CRISPLD1 EPHA3 ARHGEF3 STYK1 HLA-DPB1 ADCY4 TNFAIP2 GALNTL6 IQGAP2 GAS2L3 AGR2 BCL2 SVEP1 SPOCK3 C1QTNF1 SLC13A4 KCNC4 ELFN1 PRC1 GRIA4 TMEM178A SLC9A7 PCSK1N KNL1 BRSK1 FOLR3 ANLN ITM2A ULBP2 FIBIN PAOX TBX15 DCLK1 CGB3 PPL MAP3K9 SHROOM2 SCD MYH10 KCNAB1 SINHCAF ABCB1 AZIN2 FBXL16 IGF2 JAM2 AREG ELMOD1 TNXB ZNF521 ZFHX2 DAW1 IL12A EHF TMEM100 PLCL1 OGN TSKS RAD54B DNM3 ARHGAP28 LAMB3 CLMB SEZ6L2 UPK3BL1 PLAAT4 LRRC4 ACAN GALNT13 LYN TP53I11 PIP4K2C PTCHD4 TIMP3 NPTX1 LPAR1 FBLN5 CORO7-PAM16 WT1 CKAP2 SYNM GNG4 VSIR PLAC9 DHRS9 FABP4 SLC24A3 LRRC15 SYNPO2 TM4SF1 RRAGD DMRTA1 POC1A SLC2A9 ENTPD1 PTER DENND2A KCNS2 PLCG2 ADAMTS1 ASPM PTGES BIVM-ERCC5 ABCA9 ZMAT1 CFD ABCA8 PODN PLXNC1 BEND7 HTR1B CDC20 PNP PGM5 ALKAL1 NRN1 PDE5A CPZ ITIH3 COL4A2 CRISPLD2 INSC HS3ST3A1 CDCA7 KITLG LRRC73 FAM131B ZNF704 U2AF1 SLC25A29 HSPB7 VWA1 DCLK2 DPP4 SLC9A9 FRAS1 H2BC21 SYNE2 CRACD PCDHB15 KRT14 CDKN2B FXYD1 NHSL1 GCOM1 MMP7 RASGRP1 LMNB1 ASPHD1 EXO1 ZNF280A CENPI HTR1F ANGPT2 SGO2 ANKRD1 SLC7A2 PTPRD EGFL7 MTMR1 OAS2 TMEM132B CLDN11 ID4 SELENBP1 CH25H CACNG8 ZNF280B PBX1 SNCA BAALC CES4A TM6SF1 CYBA CSF2RB APCDD1L REEP2 LTBP1 P2RX1 YPEL4 HOXA5 LRRC34 H2AC6 DMGDH PTGS1 ATOH8 SCN3B SECTM1 PCDH10 G0S2 OAS3 XKR6 CENPA LAMA2 CEMIP EDNRB ZNF578 BMP6 CABCOCO1 ISM1 CHI3L1 LITAF CDCA8 TMTC2 STK32A ARVCF ID1 FLT1 KLHL4 KCNG1 SHMT1 P2RX7 OLFML1 HOXA4 CCN5 STEAP1B IGFN1 BDKRB2 ARMH1 ELOVL2 COL6A6 METTL27 AGT ZFYVE28 LZTS1 TNFRSF9 TNC MAN1C1 SPC24 RBP1 OLFM2 KRT34 CDC6 A4GALT PAX6 GBGT1 PABPC4L MPV17L B3GNT3 COL4A1 SCARA3 ARMC9 CENPU RASIP1 PLXNB1 LCP1 USP9Y CCDC69 PIK3AP1 FKBP5 INA MYH14 ZNF69 SIGLEC15 STC2 SYNPO2L PBK PI16 TENM2 SLC4A5 SH3BP5 TERT ZNF320 CDC25C MPP7 ABAT GPR155 TEX35 ANGPTL5 COL25A1 KIAA0040 SPC25 S100A1 NDUFC2-KCTD14 TGM2 CROCC2 KRT16 PSG4 RUMY4 ADD2 EPHB3 SPTB TRMT9B STOX2 PVR MEX3B B3GALNT1 ADH1A SCAND3 ULBP1 LRIG3 CARD16 ACKR4 CDHR3 FABP3 ZIC4 ALDH5A1 CEP128 EGR3 TLE4 FIGN GINS2 FOXQ1 NOTCH3 TOX2 CNTNAP3B CHST15 CPT1B LRRC17 CDH6 RARRES2 COLEC12 EFHD1 KIF26B C19orf33 GET1-SH3BGR DPT PLPP3 DLGAP5 GBP4 CELSR1 GSTM1 SEMA6D TFEB PTPRF CNTN5 SYCP2 TACSTD2 SLC7A8 ZNF471 RUMY2 STMN1 WNT2 MAB21L3 SLC16A3 ADAMTS12 MSMO1 PGM2L1 CSRNP3 OSTN FAM149A SPTLC3 RDH10 CNN1 SCRG1 ANOS1 PCLAF MYH11 ACKR3 GMNC CLIC2 ACTR3C CELF6 RGS5 ANO3 PLXNA4 POU6F1 ITGA3 AARD B4GALNT2 PLAAT3 PGF AKAP3 PAK3 SFRP1 ZNF540 EPB41L3 ITGA9 CLDN14 SETBP1 HTR1D USP53 SLC4A3 CGREF1 GPR87 CLDN1 GAL PGBD5 NLGN4X CDRT4 NPIPA3 TICRR ESRP1 PSG1 FMNL1 SIK1 ADAMTS19 PTPN20 CDCA2 CXCL8 PRAG1 OSBPL10 PRKAR2B GLB1L CRIP1 PLEK2 NFIB ABCC2 HOXD4 TMEM130 ADGRL1 PTHLH CLEC2B RPP25 FOXG1 SCIN KIF17 IFITM10 ITGA2 MATN2 GUCY1A2 CYP2S1 MMP16 TMEM25 HOXC10 PM20D2 CLCNKA TNS3 SGCA ASIC3 CELSR2 EVI2B ZNF492 ERAP2 RCAN2 EPHA4 RUMY3 LYPD1 GPR65 PSMC3IP LRRCC1 ANGPTL1 MALL RAB7B CTSF SGCG TDRD1 SIM1 KDM5D SLC6A6 CSGALNACT1 TSHZ2 PRR4 DGAT2 SLC15A3 SRGAP3 SPTBN5 HSD17B6 ROS1 PLAC8 DPF3 KRABD1 SCN3A CGN ZNF660 AQP3 PITX1 SPRY1 CNTN1 EPPK1 ADAMTS5 TFR2 CFAP251 HOXA10 FNDC10 MEIS2 IRX5 CAPN3 DSC3 PCOLCE2 ZNF843 HMSD PLAU GLYATL2 CLEC18A BLM GAS6 ANKRD33B KCNC3 PCDHA4 HRH2 ISG20 ESPNL MFGE8 ACTC1 SULF2 INHBE SHANK2 GK EFNA5 CENPV IRF4 PCDH7 PLCE1 CDH2 FANK1 TMTC1 KRT24 KIAA0408 TRABD2B SHISA3 ICAM2 FOXS1 SLC29A2 CDKN3 CORIN CHMP4C ITGB7 C1S MGP CCNA2 PANX2 CRYBG1 CDK15 NPAS1 NECTIN4 PTN TOX ICA1 COL14A1 NTNG1 PROB1 TNFRSF21 KCNQ5 ABCC3 CBARP OXTR EGR1 DLGAP1 ADGRB2 IQCN TNFSF10 DNAJA4 CCDC85A MARCHF9 PCDHGA5 JUNB CLSTN2 L3MBTL1 SLC45A3 F11R SAMD5 COMP GLI3 POTEF NPR3 CMKLR1 IL7 KLF4 PHF19 CHST7 CXCL12 CPA4 JAG1 SLC4A11 EBF1 ICAM5 B3GALT2 RGS7BP CKAP2L STX11 ADGRG6 ADAMTSL1 PTK6 RAMP1 PPME1 CCNB1 SLC7A14 PDE3A NLGN4Y TROAP ADA2 THBS2 ADH1B MYPN SPTBN4 FKBP1C AKR1C1 SYPL2 NHLRC4 LAMA1 C5orf46 ISL2 CDH10 DDIT4 RASSF2 TRIM73 LRMDA CDCA5 ADAMTS14 CDH5 AKR1C3 RAVER2 PRKG2 HLA-DPA1 TNFRSF10D CTH IER3 ZNF860 OPLAH ADGRE5 FGFR2 OSBP2 MTURN SACK1D RRM2 SLAMF8 IQGAP3 UBE2T C4A RAB3A PTTG1 SLC40A1 CCDC40 UGT8 MN1 WNT7B PMEPA1 ADAM12 EIF4EBP3 KCNS1 CALB2 SPAG5 LOC102724428 TNFRSF8 NUDT4B TRIP13 SYT1 KCTD14 ADAMTSL4 ZNF662 GPR37 PCDHGA12 S1PR5 ELF3 ICAM1 HHEX APOBEC3B ADTRP SFRP2 CRABP2 RTN1 DEPDC1 RBM14-RBM4 FBLN2 NUP210 SLCO2A1 COL4A5 MEST NCF2 SFN TGIF2-RAB5IF SEMA3B LDLRAD4 BIRC5 HOGA1 PNPLA3 IFI35 SFMBT2 DNAJC22 ATP6V1G3 ZNF33B TACC3 DAAM2 ZNF711 ATAD5 COL3A1 KIAA1671 ST6GALNAC3 SOX6 HCLS1 OSCAR MASP1 ERFE CITED4 IL22RA1 L1CAM FGL2 MTFR2 ALX1 GREM2 EEF1A2 COL21A1 FGF16 SLC8A1 PIK3IP1 SCARA5 PLXNB3 KCNE4 RUNX3 ALDH1L1 AURKA CCNJL TRPA1 PCDHA7 SOD3 CYP11A1 TAMALIN KIF13B MAMDC2 STEAP2 FAM107A PSMB9 NEDD9 XIRP1 MAD2L1 KIF11 PCDHGA4 BBS1 NAALADL1 APOL3 SLC16A9 C3orf70 SYT15B NUF2 CORO6 ZNF883 IL17RE ELAPOR2 HAPLN1 SPNS2 PCDHB8 BMP2 TMEFF2 CTSS KCNQ3 PLEKHA4 CLGN TBC1D3G SLC16A14 MFAP4 KRTAP2-3 THSD7B CEP55 C16orf89 CTTNBP2 PTPRE EPHB2 PRICKLE4 ROBO3 LGR5 FBLIM1 PALM NALF1 EN1 GDA NEURL1B CIP2A SPINT2 SLC25A27 ARHGEF4 VCAM1 CENPS-CORT EGFLAM DNAH11 FLG KCNMB1 GALNT6 RACGAP1 PABPC3 SORT1 SPINT1 PIGY HOXC6 ADRA1D CENPE NLRP2 FGFR3 BDKRB1 RHBDF2 LCNL1 OAS1 RENBP GDPD5 GTSE1 C1orf116 SLC45A4 MPZL3 PCDH19 FRMPD1 GRK3 PCDH20 SCN5A LOXL4 FAM180B H4C14 ETNK2 PTK2B TNFRSF11B ARRDC4 KIF18B CCN2 SOX11 ESCO2 LRIG1 LINGO1 PHKA1 CRYM LYPD6 RGMA SULT1A4 AKAP12 ADGRF5 SLC38A4 ACTBL2 ABI3BP TFAP2A F2RL3 CNKSR2 PTGES3L-AARSD1 EEPD1 STXBP2 TCN2 EPHB6 APBA2 NRK DLX2 SLCO4A1 KIF4A WNK3 KIF20A DNAAF4 MOXD1 CCDC3 LBH GIPC2 AQP1 UNC13D TYMP ZNF154 SMOC1 MYOM2 QPCT SLC29A4 DEPDC1B BST2 ANKRD29 GREB1L UAP1L1 SYNE3 PPP4R4 IGFBP7 TPX2 CCL2 OSR1 INMT PTGIS DACT1 FOXF1 SORBS1 DCC GJB3 GRIP2 NGEF IGSF9B GIPR S1PR1 ATP7B PLK4 EML5 WWC1 MYCT1 KY PLCH1 RGPD5 DKK1 TCF19 JUP ST6GALNAC2 ATP8A2 CALML4 GYPE EPDR1 ALDH1B1 PPP1R14A ZNF385B NKX2-3 ANKRD30B KNTC1 TINAGL1 GHR EBF3 ODAD2 PLA2G5 NPFFR2 FOXO1 XPNPEP2 PRPH2 NCAPG CYB5R2 SLC46A3 QPRT LIPH GEM SLC46A1 EZH2 CENPF ADM5 TENM1 MAP7D2 MROH7 RCAN1 TRPC4 LGI2 RSPO3 TWIST2 SHROOM3 NALCN EML6 FBXL2 LAMA4 GCNT4 RFX8 MMP15 MYBL1 CAMK4 TFAP4 EIF3CL INHBA SLC1A7 HIPK4 PCSK9 EPGN ECHDC3 RHOU ANKRD6 KIAA1549 BACH2 ZNF608 SEMA4G NOX4 SIM2 TGFA CYGB CA12 KRT18 EHD3 PKP3 PENK NYNRIN PTGFR XG ABI3 GLRX COL8A1 TBKBP1 CHRDL1 CAVIN2 EGR2 TSPOAP1 RAET1E ADGRD1 ASS1 VAT1L H4C15 NME1-NME2 NUTM2B LRRN3 CILP2 BAIAP2L1 PILRA MARK1 AUNIP COLEC10 ANXA8L1 PTPRO PARD6G LRRTM2 GPR4 TNFSF15 CCDC81 LCN2 KIF1A MSR1 TRIL ATP8A1 EIF2S3B MEDAG ETV4 FOXM1 CDCP1 MMP3 CD70 FIGNL2 APOL4 OR2W3 PLXNA3 WDR17 CBLC GPNMB MKX SEMA3F KRT80 SSX2IP DDIAS DTX3 BOC MCM10 SHOX2 GDNF CACNA1A DDX60 CCN4 ACE ADH6 UGT1A10 SORCS2 SFRP4 ACADL NXN TM6SF2 SAPCD2 MAP6 NME5 IL1R1 PTCH2 MLLT11 OLFM1 OMD SIX2 GPX3 FGF7 ENOX1 NOVA1 MPZL2 NLGN1 ZCWPW1 NFASC RIPK3 GBP2 F2R B4GALT6 LSP1 HACD4 DMKN SLC7A7 FZD1 SKA1 TRIML2 RASD2 ZKSCAN7 FMOD ADAMTS10 TNFSF13B GSG1 KRT8 SHISA2 PAPPA NCAPG2 AGRN HOXD9 TMEM35A DLX3 ANKS1B CTSK ATP8B4 PRR7 PADI2 IL13RA2 NPY4R2 ZNF415 DIO2 ZNF423 ECM2 PNPLA7 KCTD12 NEIL3 INCENP DCHS1 RIMBP3 PRRX1 KRT222 ADRA2C CHRD BCAS1 PLEKHG4B PCSK6 NR2F1 RAET1G DOK6 GABRB3 KLHL13 SERPINE1 RIPOR2 EIF4E3 PPP1R13L FAM221A LY6K IGF2BP3 GPRC5B NMRK1 LFNG ARHGEF28 ARHGAP27 SALL2 PPP2R2B IFI44L PCDHGA10 TMEM169 OMG SYNGR1 USP44 CLCNKB PLEKHA2 ACP5 CLEC3B SLC2A12 AR UBASH3B PCDHGB7 CCDC180 PARM1 PTGS2 PRDM16 PARP12 EDARADD LRRIQ1 ADM PIEZO2 CYTL1 ART4 PTPRH ARHGAP11A PLK2 CAND2 TGFBI SHROOM4 CNTNAP3C NFIA TUBB2A HMMR TBC1D8 P4HA3 RPS4Y1 CLIC3 EDIL3 PAWR NGFR E2F1 SPRN FCGRT ZC4H2 SYK RIBC2 PLA2G15 ZNF630 TRHDE TMPO HOXD3 APBB1IP BAMBI ADARB1 RNF180 OR51E2 SEMA3E PDLIM3 TOR4A TRIM74 TMEFF1 NEDD8-MDP1 NEBL FHDC1 PLK1 ADAMTS6 EXTL1 PSG2 HYAL1 INSYN1 HR RASA4B TMEM132D PLXNA2 FOXE1 ITGA11 IGFBPL1 PLK5 OXCT2 ITGB4 CXCL14 NCAPH CLEC14A DAB1 SCAMP5 CYP19A1 PDE11A TENT5C C11orf52 PRR29 IL17RD NLGN3 IRAG1 RIPOR3 COL18A1 PALMD ANGPTL2 NEFL CLSPN IGFBP5 ATF7IP2 IL1RAPL1 TSPAN11 SDR42E1 DUSP8 ADH1C PLCD1 SLC38A5 AMIGO2 PCDH18 RTP4 RTL3 ELFN2 NEXN MTSS1 VTN PTGER4 PDLIM1 PTX3 NUDT14 CACNG7 EYA2 BRCA1 GPSM2 WHRN FAIM2 NACAD TEX15 TYMS ZNF595 ARHGAP25 NTRK2 TNS4 ST8SIA1 MYEF2 ANO2 SALL1 CDHR4 DEPTOR MAF PHACTR3 SDK1 PLA2R1 CDKN2C TMSB15A PAPLN ALPL BATF3 TDRP CPXM2 CSF1R UTY CCDC188 TRIM61 C10orf90 TSPAN2 SBSN KIF14 CFB B4GALNT1 HOXB9 BCAM SH2D3A RASSF7 KCTD8 DCBLD1 ORC1 CD55 GFRA1 CHAD KCNT2 SLC28A3 ZNF681 ROR2 MAPK10 LMOD1 LDLR RAC3 EPAS1 APCDD1 HBEGF FLT3LG SORCS3 KISS1 CDON AGAP9 ITGB8 RUNDC3B ADGRG2 BTG2 KCNJ2 PCDHB10 MAGED4B MYOZ2 TUBB2B CFHR1 MITF IL34 PDGFRL NHSL2 H2AZ1 PRG4 KRTAP4-12 POLQ ADAMTS3 RAP1GAP2 ZG16B KLF8 PLEKHG5 UBE2C MYOM3 CPNE1 IGFBP6 PRSS35 TRIM58 PCDHB14 ADORA1 ANXA10 ITPR1 ATL1 ANGPT1 TPD52 TNIK HHIPL1 RGPD1 PCDHGB1 POSTN CST1 LRFN5 ANK3 ADGRG1 FA2H PROS1 PLPP4 VXN PPM1H SERPING1 TSPAN8 AP1S3 HTR2A TCF21 IL16 MMRN2 LRATD2 NYAP1 PPP1R3C SLC6A4 THNSL2 ZNF671 GBX2 EFEMP1 IL11 KRT32 PPM1L PRSS21 ESAM SLC2A14 GRIK2 RAB39B FOSB EFNB2 ARRDC3 HS6ST2 FRMPD3 THBD IL4I1 DNAH10 ARHGEF35 PWP2 GOLGA8Q FOXP2 ARSL PACSIN3 KCNK1 HECW1 LOC128706666 HPGD RHBDL1 IRAK3 EMP1 PSD4 SPESP1 KRT7 RIMBP3C MKI67 HLA-C CACNA1G ABCG2 GPAT3 ALS2CL PNPLA4 IRX3 GDF6 GPR153 ITGB6 C4BPB SERPINE2 ENPP4 ZNF135 CLMN PLA2G2A ZNF90 TMT1A BUB1 CHN1 IGFBP2 MYOC P2RX6 DYSF AGTR1 FAM89A CCNB2 ENC1 FOXC1 SLC25A21 TIPE3 BARD1 KIF20B NOSTRIN CTSE ARC ARHGAP6 CCL26 UCN2 WNT11 MELK KRTAP1-5 MYORG MILR1 PLAT PTGER3 ESR1 GRIN2A HTRA3 PLGLB1 MUC4 SULT1A3 TBC1D3D IGF1 KRT19 IFIT2 DPY19L2 RBM20 GLB1L2 TPK1 HOXB3 SAMD11 FGF11 CD274 HS3ST1 COL5A3 CASS4 CCDC68 CTHRC1 DTNA CNTN3 BCHE DNER HOXB5 ASPA MCAM ISL1 ITGA8 TNFRSF10C ENPP1 TPM1 KLHDC7B GAS1 SKAP2 C3 CDCA3 CACNA1H CSF1 EMX2 TSPAN18 NETO2 JCAD FGD4 SLC1A3 LYPD6B DKK2 GRPR BIRC3 AXIN2 STMN2 SALL4 SYT16 GP1BB THSD8 IRX2 IFI27 PLPP2 ACTA2 DACH2 RNF152 CHURC1-FNTB FBLN1 TFPI PID1 FAM107B HOXA2 GPR68 ZBTB46 KHDRBS3 HIVEP3 OPCML PAX9 GIPC3 PDE1A FHOD3 ARHGEF39 ADAMTS4 ZSCAN18 LRRC61 GALNT5 SNED1 RNF17 AFAP1L2 SLIT3 PROSER2 COL11A1 CALD1 OLR1 CNTNAP3 PRX CAMK2A TMEM192 MCOLN3 MYBL2 HCFC1R1 TMOD1 FAM162B GALNT18 TLE2 KIF2C ZNF257 E2F7 CAMK1D CHST6 GABRE SEMA5A BRIP1 COX7A1 CATSPER2 ST14 SH3RF2 CEACAM6 ITGB1BP2 TMEM119 GRB14 RARG CIITA RAB3IL1 LIMCH1 TRPV3 NRXN2 EPCAM NEO1 HOXD8 NSD2 TRPC6 ANO1 MT2A CACNG6 GPR63 CD34 PKNOX2 BRCA2 CD36 NRXN3 KLF15 DISC1 GJC2 COL7A1 NEFM MYEOV CDKN1C ARL4C CSDC2 HOXC9 CLDN7 TMEM52B CNNM1 WFDC1 UNC13A VWF SLC49A3 MST1R TLCD4 CD4 ACTG2 PDE10A JPH2 RAB27B RASGRF2 DPYSL4 FMO5 CEMIP2 PAPPA2 TPPP3 CXCL6 POLR2J2 CSTA PTPRB SYNPO PCDHB13 RASGRP3 THBS1 MYLK ST20-MTHFS COL4A6 GPSM3 CXCL3 PDE4D STARD5 PRR15 LAMA3 C8orf34 AS3MT DDX3Y EME1 STIL HCN1 ESPL1 S100A14 ZNF853 PRR5L PRSS3 ASF1B NFE2L3 ATP6V0A4 ANKH STC1 GJA1 PTGER2 GLYATL1 AGAP2 OLFML2A TNFRSF10A GPR183 CRIP2 TNNT3 CD74 FOS NUTM2A ARMCX2 CORO1A MAP2K6 FAXDC2 LGR4 RGS2 LRRC3 CENPH CRLF1 MUC5AC NTRK3 MECOM MTUS1 TMEM217 NPIPB6 SLC7A5 HUNK PCDHB16 PLOD2 CSMD2 CXCL1 PLBD1 TAGLN AJAP1 GPR156 KCNN3 GLI1 PLXDC2 ACVR2A GATD3 SACK1H LYNX1 GBP5 NPR1 PABPC5 FAM167B PTPRN2 CCN3 FBXO43 GNGT2 EVI2A FGF13 FBLL1 DTL FUCA1 WLS AKR1C2 GSTT2 ISLR2 NSG1 RGS16 CCDC110 H2AC25 SKA3 DOCK8 C14orf132 SUCNR1 ESYT3 KCNJ15 SLITRK5 CCND2 SNCAIP ISYNA1 LIN7A FNDC1 CSPG4 ROBO4 ROBO2 KIF15 OTOGL CKS2 RNF212 CDIP1 PPARG TRIM7 MYOCD TRIB3 FRK NEK2 FAM184B KCNJ12 SNN UCP2 RGS20 POMZP3 STON1-GTF2A1L FRY SMO ST6GAL1 LIPG HOPX ZC3H12B PCDHB12 PPFIA2 TRIM6-TRIM34 FSTL3 UPK1B GSTM4 PRCD MUSK CXCL5 LAMC2 BEX1 EHD4 KIF5A EYA4 EIF5AL1 PCDHA10 OBSCN FLRT3 GOLGA8M F10 NEDD4L OTULINL C11orf87 TIPE1 URGCP-MRPS24 SH2D5 GAREM1 MMP11 PDCD1LG2 CADM1 SLC2A8 ABCA1 IL6 FRMD4B CRELD1 A2M SLC1A2 KRT27 FHAD1 NKX2-6 LUM GASK1B PODXL MEOX2 CGNL1 CDK1 ANO4 PIMREG EIF1AY NHERF2 MMP23B TMEM191B F2RL1 CHST1 HTR7 PPP1R14C NAP1L3 IL33 PIANP PLPPR4 TMEM71 XKR5 HSD11B1 RIMBP3B H3C6 F3 SCN2A KAZALD1 CREB5 ALDH1A2 TTK CPA6 TSPAN13 CDKN2A PCDHB9 EFCAB13 EMCN PLCB4 PRIM1 CUBN PTPRN ST3GAL6 COL13A1 LTK ZNF367 DNHD1 TMEM26 CIT CASP10 NRG1 TBX5 STAP2 PIP5KL1 CCDC120 IL20RB CGB5 CCDC85C MCTP2 LOXL3 CHRM2 APOBEC3G ZNF709 LRRN1 DRP2 TGFB2 HOXA1 RTN4RL1 AURKB DMD CCND1 LMO3 ADCY2 HBD MYO1F PLCL2 WNK4 DNM1 HOXA11 CAP2 GAS7 SHTN1 FANCI DLX1 HTR2B MFAP3L ARPC4-TTLL3 KCNN4 ARHGEF5 SYNGR3 RERG ST6GALNAC5 RASGEF1A MXRA5 PTPRZ1 MAFB LAMA5 H4C8 WNT9A EXPH5 H2BC12 BNC1 ANPEP IDO1 BCKDHA SCG2 BUB1B COL22A1 DNAJC12 TNFRSF25 HOXA3 SNAP25 COL10A1 VIT ZNF385D KLHDC9 HRH1 IGSF1 ABCA6 SYT7 SIPA1L2 NXPH3 HSPA6 ABCA10 FAM20A TMEM191C MACC1 ITM2C CXCL2 MSI2 M1AP HSD17B14 SYN1 EDN1 SLC37A1 SMIM11 FBN2 WDR62 EMB BANK1 KCND1 ERG ANKEF1 IGSF10 GAP43 C3orf80 C1orf115 CDC42EP4 PNMA8B SORBS2 SLC14A1 TMEM132A ANXA8 HAS2 EPHA5 E2F8 GRIA1 PRR11 KALRN TCF7 H1-2 NRP2 CRYAB SOCS2 ERBB4 HMGB2 PHOSPHO1 RAI2 RMI2 DTX4 TK1 FRZB MTCL3 TFPI2 LHX9 LRRC75A CENPM TMEM59L SLC27A6 TPM2 ADGRL3 MMP1 CKS1B RTKN2 PLA2G4A KIF23 LTC4S ANGPTL4 PRRT1 C11orf96 ST6GAL2 ERCC6L HGF ZFP36 PECAM1 MYRF SEMA3A TBX18 KCND2 CD72 RAD54L KRT13 GYG2 SERPINA9 TTC29 IMPA2 HPSE BDH1 NBEA VWA5A IL6R ATRNL1 PKP2 CHL1 CDIN1 CYP1B1 MCF2L KBTBD11 SEMA6A MOV10L1 EPB41 CLU TSPYL5 CDS1 TRPM3 NPAS3 TRIM29 AADAC THSD7A GATA3 SLC17A9 RGS17 RGS7 RNF227 CLCN5 KLHL30 FNDC5 TTC9 TMEM200C CLDN4 HENMT1 FANCD2 EDA TNNT1 SRRM3 NRGN RAB11FIP1 CKB LEF1 AMZ1 ZNF804A HSD17B1 SEMA3D HASPIN LRRC8B FEZ1 TLR3 MICAL2 MISP SERPINF1 ST8SIA2 SEMA6B CFAP20DC ZNF667 ASAH2 OCIAD2 CTXN1 ADORA2B ADRA2A GATA4 CD163L1 SHBG DGKI HS3ST3B1 IL33R HAS1 CYFIP2 NREP SERF1A FGF9 IL32 PCDHGA3 C5AR2 NPIPB15 GLIPR1 SLITRK6 GPAM ILDR2 KATNAL2 SLC6A15 COL4A3 FLRT1 PHEX SAMD12 SCG5 NAALAD2 LRRN4CL CREB3L3 ENPEP SPON2 NMNAT2 PDGFD TNFAIP6 RGS4 LRRC7 MME SPATA18 LURAP1L GMPR ADGRF1 UCHL1 DISP2 LOC102724560 PRTG KIF18A MSX2 DCN RTL9 POTEE MX2 CASP1 NPIPB2 TRIM14 TOP2A SYNGR2 DSG2 CTPS1 RASSF9 UHRF1 ACVR1C ZNF284 C2 PRELP LIAT1 TNNT2 NTM HOXA9 PLA2G4C REXO5 ANK1 ARHGEF25 CDC50B ADIRF DMC1 LIPC HOXC4 MELTF NDC80 PLEKHA6 SLC38A11 NUSAP1 ARHGAP22 APOBEC3D CYS1 TGFBR3 FIBCD1 CD14 SHC3 ZSCAN31 KCNH1 APOD FSBP DLL1 MAL2 PTPN3 CHRNA1 MGARP COL4A4 COL9A2 SLC39A8 SELPLG RAD51AP1 RASA4 SLC2A1 ZNF682 SULT1A1 GABRA5 OSR2 SLC6A17 MGAM ZYG11A MATN3 CENPW MAB21L2 PCDHB7 COL15A1 PDGFA NHS CTSH IFIH1 CFH MUC20
